Paper: PMC3917307
Gene lists read by software from the paper's tables and supplementary files (Rummagene). Names were converted to human gene symbols, whatever the organism studied; row order is not kept.

Column: v1.xml-Table_1-GENE
Genes (17): ACE ADD1 ADRA1D ADRA2C ADRB1 ADRB2 AGTR1 CYP11B2 CYP2C9 EDN1 GNB3 GRK5 NOS3 NPPA SCNN1B SCNN1G SLC12A3

Column: v1.xml-Table_2-GENE
Genes (18): ABCB1 ACE ADD1 ADRA1D ADRA2C ADRB1 ADRB2 AGTR1 CYP11B2 CYP2C9 EDN1 GNB3 GRK5 NOS3 NPPA SCNN1B SCNN1G SLC12A3
